Source: Rummagene, which extracts columns of genes from supplementary tables. Genes are given as human symbols even where the study used another organism, and not in the table's order.

Genes (21): FOXC2 KRT19 FN1 MSN MST1R DSP AHNAK BMP1 RGS2 OCLN GSC COL3A1 TWIST1 MMP9 GAPDH CDH1 TFPI2 CDH2 CAV2 ITGA5 MMP2
Column: mmr-16-05-5947.nxml--Gene_symbol
Caption: were calculated using the 2−ΔΔCq method (10). The sequences of primers are given in **Table I**  Sequences of primers usedMMP2TWIST1CDH1CDH2KRT19COL3A1CAV2DSPMST1ROCLNRGS2TFPI2AHNAKBMP1FN1FOXC2GSCITGA5MMP9MSNGAPDH

Paper: PMC5865773
